Source: Rummagene, which extracts columns of genes from supplementary tables. Genes are given as human symbols even where the study used another organism, and not in the table's order.

Genes (563): ABAT, ABCA8, ABCC6, ABI3BP, ACAD8, ACP6, ADGRF1, ADGRF5, ADGRL2, ADH1B, ADIRF, ADISSP, ADK, ADORA1, ADRB2, AGFG1, AGPAT5, AGR3, AIF1L, AK1, AKAP12, AKR1C1, AKR1C2, ALDH1A2, AMOTL1, ANGPT2, ANGPTL1, ANK2, ANKRD37, ANO5, ANTXR1, ANXA3, AOX1, APOD, ARHGAP20, ARHGAP36, ART4, ATG10, ATOH8, ATP10B, ATP11A, ATRNL1, AVPR1A, B3GALNT2, BAMBI, BAX, BBC3, BBOX1, BCL11B, BCL2L1, BHLHE22, BICC1, BMF, C1QTNF7, C1R, C1S, C7, CA11, CA12, CA2, CAMK2N1, CAPN6, CASZ1, CAV1, CCDC80, CCDC85A, CCL21, CCN1, CCND1, CD274, CD44, CD55, CDC42BPA, CDH11, CDH13, CDH16, CDH4, CDH6, CDK9, CFAP126, CFD, CFH, CHRDL1, CHRM3, CHST1, CHST11, CHST2, CHST7, CILP, CIMAP1B, CISH, CITED1, CKS2, CLCNKB, CLDN8, CLMN, CLU, CMKLR1, CMYA5, CNTN1, COBL, COL13A1, COL27A1, COL4A2, COLEC12, COX4I2, COXFA4L2, CP, CPNE2, CPXM2, CRABP1, CRABP2, CRACDL, CRISPLD2, CRYAB, CSGALNACT1, CXCL12, CYFIP2, DAPK1, DCLK1, DCN, DDB2, DDX25, DEGS1, DGAT2, DHCR24, DLG2, DLGAP1, DMKN, DNAH7, DOK5, DPP4, DPP6, DPT, DRC9, DTNA, ECM1, EDIL3, EFEMP1, EFNA5, EFS, EGR2, EGR3, ELOVL6, EMB, ENPEP, ENPP1, ENPP3, ENTPD1, EPC1, EPHA3, EPHB1, EPOR, EPS8, ERBB4, ERF, ESM1, ETV4, EYA2, F2R, FAM107B, FAM124A, FAM171B, FAM177A1, FAM3B, FAXC, FBLN1, FBLN2, FBXL16, FDXR, FGF1, FGF13, FGFR2, FGL2, FIBIN, FJX1, FLT1, FMO2, FMO5, FOSB, FOSL2, FRMD3, FRMD4A, FST, FSTL1, GABBR2, GABRB2, GABRG3, GALE, GALNT7, GAS1, GATA3, GATA5, GDF15, GDPD1, GFPT2, GFRA1, GFRA2, GGCT, GHR, GJA4, GJB6, GJC1, GLRB, GLS2, GLT8D2, GNAS, GNPDA1, GOLT1A, GPC3, GPM6A, GREB1, GSTM3, GSTM5, GULP1, GXYLT2, H1-2, H2AC17, H2AC6, H2AX, H2BC12, H2BC21, H2BC5, H2BC9, H3C10, HAPLN1, HDAC4, HES1, HEY1, HEY2, HGD, HIGD1B, HMGA2, HNMT, HORMAD1, HOXA3, HOXD8, HPCAL4, HSPA12A, HSPB6, IFFO2, IGF1, IGFBP2, IGFBP3, IGSF1, IGSF10, IGSF8, IL33, INMT, INPP5A, IPCEF1, ISLR, ITGA2, ITGA6, ITGB8, ITGBL1, ITIH5, JADE3, JUN, KBTBD11, KCNIP4, KCNJ13, KCNJ2, KCNK1, KCNT2, KIF26B, KLF4, KLHDC10, KLHDC8A, KLHL4, KLK10, KRT222, KRT27, LAMA2, LAYN, LMBR1, LMOD1, LOXL2, LPAR1, LPL, LPP, LRATD1, LRP1B, LRP4, LRRC15, LRRC75A, LRRN4CL, LSM12, LTBP2, LUM, LY75, LYVE1, MAFB, MAML2, MANEAL, MAP3K1, MAZ, MCAM, MDK, MECOM, MFAP4, MFAP5, MGAT4B, MICAL3, MMP2, MMRN1, MPPED2, MPZL2, MRC1, MSI2, MTM1, MTSS1, MXRA7, MYADM, MYEF2, MYOC, NALCN, NBL1, NCAM1, NCOA1, NDNF, NDRG1, NDRG3, NEU1, NFATC1, NGEF, NICOL1, NID1, NLK, NMNAT3, NNMT, NONO, NOP16, NOTCH2, NOX4, NPC2, NPFFR2, NPNT, NQO1, NRCAM, NSD2, NT5C3A, NTS, OCA2, OCLN, OGDHL, OGN, OLFM1, OLFML1, OMD, OSR1, OSR2, P4HA2, PAK3, PALM3, PALMD, PAPSS2, PAX9, PBX3, PCDH7, PCDHB2, PCGF2, PCOLCE2, PCP4L1, PDE4C, PDE7A, PDGFRA, PDPN, PDZD2, PDZRN3, PEA15, PGAP6, PGM5, PHKA1, PHLDA3, PID1, PIWIL1, PLA2G12B, PLA2R1, PLAGL1, PLCH1, PLD3, PLEKHA2, PLK2, PLSCR4, PODN, POMZP3, POSTN, PPP1R14C, PRELID3A, PRELP, PRKAR1A, PRKD1, PROM1, PRR15, PRR7, PRRG4, PRRX1, PRSS8, PSD3, PTCHD4, PTGIS, PTGS2, PTMS, PTN, PTP4A3, PTX3, PXYLP1, RAD23B, RAP1GAP, RAPGEF5, RARRES2, RASSF6, RASSF9, RECK, RELN, RFC5, RFTN1, RGS2, RGS5, RGS8, RHOBTB3, RHOU, RIMS2, RIMS3, RND3, RNF128, RNF145, ROR2, RP9, RPS27L, RPS6KA5, RSPO3, RTN1, RUNDC3B, RUNX1T1, RXRG, RYR2, SAP30L, SATB2, SBSPON, SCARA5, SCARB2, SCN3A, SCN3B, SDK2, SEMA3C, SEMA3F, SERGEF, SERINC2, SERPINB9, SERPINF1, SERPING1, SESN3, SETBP1, SEZ6L2, SFRP2, SFRP4, SGCB, SHISA6, SIAE, SIGMAR1, SKA2, SKI, SLC16A9, SLC35A2, SLC43A3, SLC47A1, SLC4A11, SLC4A2, SLCO4C1, SLFN5, SLIT2, SLITRK4, SLITRK5, SMOC2, SMPDL3A, SNCAIP, SNX24, SNX25, SORD, SOX15, SOX3, SPATA18, SPATS2, SPTBN1, SRPX, SS18, SSBP2, SSPN, STAB2, STK32A, STX11, STX16, SULT1C2, SVEP1, SVOPL, SYNDIG1, SYNJ2, SYNM, SYNPO2, SYTL1, SYTL5, TAFA2, TAFA5, TBC1D4, TCEAL7, TCF15, TEAD4, TENM1, TENM4, TFCP2L1, TFPI, TGFA, TGFBR3, THBD, THRSP, TIMP3, TKT, TLCD4, TLE4, TM7SF3, TMC6, TMEM108, TMEM117, TMEM119, TMEM139, TMEM144, TMEM171, TMEM178A, TMOD1, TMT1B, TNFRSF10B, TNFRSF10C, TNFRSF11A, TNFSF15, TNIK, TNS3, TNXB, TPPP, TSHZ2, TSHZ3, TSPAN11, TTC39A, TUSC3, TWIST2, TYRO3, UBALD2, UBE2A, UBE2H, UBE2QL1, UGT2B28, UNC5B, VANGL1, VIT, WDR72, WNT3, XPR1, YKT6, ZCCHC12, ZFPM2, ZMAT3, ZNF883
Column: 12864_2015_1372_MOESM1_ESM.xls-DEGs_FTC-sym

Genes (923): ABCA8, ABCC3, ABCC4, ABI3BP, ABR, ABTB3, ACACB, ACKR3, ACP5, ACSL5, ACTN1, ADAM12, ADAM22, ADAMTS5, ADAMTS9, ADGRA3, ADGRF1, ADGRV1, ADH1B, ADM, ADORA1, ADTRP, AGPAT4, AGR2, AGR3, AGTR1, AHNAK2, AHR, AIF1L, AK1, AKAP12, AKR1C1, AKR1C2, AKR1C3, ALDH1A1, ALDH1A2, ALDH1A3, ALDH3B1, ALOX15B, ALOX5, ALOX5AP, AMIGO2, ANGPTL1, ANK2, ANKRD22, ANKRD37, ANKS1B, ANO5, ANXA1, AOX1, APLNR, APOC1, APOD, APOE, AQP1, ARHGAP20, ARHGAP24, ARHGAP28, ARHGAP36, ARHGAP6, ARHGDIB, ARHGEF28, ARMCX3, ART4, ARX, ASPNAT, ASXL3, ATOH8, ATP11A, ATP2C2, ATP6V0E2, AUTS2, AVPR1A, B3GNT3, B3GNT7, B4GALT6, BASP1, BBLN, BBOX1, BCAT1, BCL2, BEX1, BHLHE40, BICD1, BID, BLNK, BMAL1, BMERB1, BMP2, BMP8A, C16orf46, C16orf89, C19orf33, C1QB, C1QC, C1QTNF7, C1orf116, C2CD4A, C3orf52, C7, CA11, CA12, CA4, CALCA, CAMK2N1, CAPN3, CAPSL, CASZ1, CAVIN2, CBLN1, CCDC110, CCDC146, CCDC85A, CCL13, CCL18, CCL21, CCL28, CCN1, CCN2, CCND1, CD109, CD1A, CD36, CD44, CD55, CDADC1, CDC14B, CDC42EP3, CDC42EP5, CDH16, CDH2, CDH3, CDH6, CDKN1A, CDKN2B, CDKN2C, CDON, CEACAM6, CENPK, CENPU, CFAP43, CFAP96, CFB, CFD, CFI, CHCHD10, CHI3L1, CHIT1, CHPT1, CHRDL1, CHRM3, CHST2, CITED1, CITED2, CKB, CKS2, CLCNKB, CLDN1, CLDN10, CLDN16, CLDN8, CLEC7A, CLMN, CLUL1, CNTN3, COL10A1, COL11A1, COL13A1, COL1A1, COL1A2, COL23A1, COL5A1, COL5A2, COL8A1, COL8A2, COL9A3, COLEC12, COMP, CORO1C, CORO2A, CPAP, CPM, CPNE4, CPQ, CPXM1, CRABP1, CRACDL, CRLF1, CRYAB, CRYBG3, CSGALNACT1, CST6, CTCF, CTH, CTSC, CTSH, CTSS, CUX2, CWH43, CX3CL1, CXCL12, CXCL14, CXCL17, CXCL2, CXCL8, CYFIP2, CYP1B1, DAPL1, DCN, DCSTAMP, DDB2, DDX25, DENND1A, DEPDC1B, DEPTOR, DGKI, DIO1, DIO2, DIRAS2, DIRAS3, DLC1, DLG2, DMD, DNAH7, DNAI7, DNAJB4, DNALI1, DOCK10, DOCK9, DOK7, DPP4, DPP6, DPT, DPY19L2, DPYSL3, DRAM1, DRC9, DTX4, DUSP4, DUSP5, DUSP6, DYNLRB2, ECE1, ECM1, EDIL3, EDN3, EDNRA, EFEMP1, EFHD2, EFNA5, EGR2, EHF, ELAPOR1, ELMO1, ELOVL6, EMILIN2, EML1, EML6, EMP3, ENDOD1, ENPP1, ENTPD1, ENTREP1, ENTREP2, EPB41L4B, EPC1, EPHA3, EPHA4, EPHB1, EPPK1, EPS8, ERBB3, ERO1B, ERP27, ESRRG, ETHE1, ETV1, ETV4, ETV5, EVA1A, EYA2, F2R, F5, FABP4, FAHD2A, FAM124A, FAM167A, FAM20A, FAM234B, FAM3B, FAM43A, FAS, FAXC, FAXDC2, FBLN1, FBLN5, FBLN7, FBXO15, FCER1G, FCGBP, FERMT1, FGF1, FGF13, FGFR2, FGL2, FHDC1, FHL1, FHL2, FIBIN, FJX1, FLNA, FLRT1, FLRT3, FMOD, FN1, FNDC4, FOLR1, FOSB, FOXP2, FOXQ1, FRAS1, FREM2, FRMD3, FRMD5, FXYD5, FXYD6, FZD8, G0S2, GABBR2, GABRB2, GABRB3, GALE, GALNT7, GAP43, GAS1, GATM, GBP2, GBP3, GCSH, GDF10, GDF15, GGCT, GHR, GJB3, GJB6, GJC1, GLDC, GLDN, GLT1D1, GLT8D2, GNA14, GNAI1, GOLM1, GOLT1A, GPC3, GPM6A, GPR37, GPR83, GRAMD2A, GRB14, GRIN2C, GSTM3, H2AC25, H2AX, HAS2, HBB, HDAC9, HES4, HES6, HEY2, HGD, HIP1, HKDC1, HLA-DQB1, HLA-DQB2, HLF, HMGA2, HMGCR, HPCAL4, HRH1, HS6ST2, HSD17B6, HSP90B1, HSPA5, ICAM1, ICAM4, ID3, ID4, IER5, IER5L, IFT25, IFT70A, IFTAP, IGF2BP2, IGFBP6, IGFBPL1, IGFL2, IGSF1, IGSF10, IGSF3, IKZF2, IL17RD, IL18, IL1RAP, IL33, IMPA2, INAVA, INHBB, IP6K3, IPCEF1, IQCH, IQGAP2, IRAK2, IRS1, IRX3, ISM1, ISYNA1, ITGA2, ITGA3, ITGB6, ITPR1, IYD, JAK3, JUN, KBTBD11, KCNA1, KCNAB1, KCNIP4, KCNJ13, KCNJ2, KCNK2, KCNK5, KCNN4, KCNQ3, KDELR3, KISS1R, KIT, KIZ, KL, KLHDC7B, KLHDC8A, KLK10, KLK11, KLK7, KRT15, KRT19, KRT80, KY, L3MBTL4, LAMB3, LAMC2, LAMP3, LAMP5, LAYN, LCN2, LDLR, LEMD1, LGALS1, LGALS3, LIFR, LINGO2, LIPG, LIPH, LIX1, LMO3, LMOD1, LONRF2, LONRF3, LOXL2, LPAR1, LPAR5, LPL, LRATD1, LRG1, LRIG1, LRP1B, LRP2, LRP4, LRP8, LRRC2, LRRK2, LRRN3, LRRN4CL, LTBP1, LY6E, LYVE1, LYZ, MACC1, MACROD2, MAFB, MAGI2, MAMDC2, MAMLD1, MAP2, MCAM, MCTP2, MCUB, MDH1B, MDK, MECOM, MEGF9, MEOX2, MET, MFAP4, MFAP5, MFGE8, MGAT4B, MIB2, MICAL2, MIOX, MKX, MLF1, MLLT11, MLLT3, MMP16, MMP7, MMRN1, MNDA, MOB3B, MPPED2, MPZL2, MRC2, MREG, MRO, MT1E, MT1F, MT1G, MT1H, MT1HL1, MT1M, MT1X, MTARC2, MTHFD1L, MTMR11, MTUS1, MUC1, MVP, MXRA8, MYEF2, MYH10, MYO1G, MYOC, NAB2, NCAM1, NDC80, NEB, NEBL, NEGR1, NELL2, NETO2, NEURL1B, NEXMIF, NEXN, NFE2L3, NGEF, NICOL1, NKAIN4, NMNAT3, NMU, NOD1, NOL4, NOX4, NPC2, NPDC1, NPTXR, NPY1R, NR4A3, NRCAM, NRIP1, NRP2, NT5E, NTS, NUDT16, NUP62CL, NUPR1, NUSAP1, OCA2, ODAM, OGDHL, OGN, OMD, OPCML, OSBPL10, OTOS, P4HA2, PAIP2B, PAPLN, PAPSS2, PARP14, PASK, PAX9, PBX4, PCDH17, PCED1B, PCLAF, PCNX2, PCOLCE2, PCP4, PCSK1N, PCSK2, PCSK5, PDE10A, PDE11A, PDE5A, PDE9A, PDGFRA, PDLIM3, PDLIM4, PDZK1IP1, PDZRN4, PEG3, PELI1, PFKFB2, PGAP4, PGF, PGM5, PHEX, PHLDA2, PID1, PKHD1L1, PKIA, PKNOX2, PLA2G12B, PLA2G5, PLA2G7, PLA2R1, PLAG1, PLAU, PLAUR, PLCH1, PLD3, PLEKHG1, PLEKHG4B, PLEKHH1, PLK2, PLP2, PLPP2, PLSCR4, PLXDC1, PLXNC1, PMAIP1, PMEPA1, PNP, POSTN, PPARGC1A, PPM1L, PRAG1, PRDM1, PRDM11, PRDM16, PRICKLE1, PRIMA1, PRKCQ, PRKX, PROM1, PROS1, PROX1, PRR15, PRR15L, PRSS2, PRSS23, PRTG, PSD3, PTCHD4, PTP4A3, PTPN4, PTPRE, PTPRG, PTX3, PWWP3B, PXDN, QPCT, RAB23, RAB27A, RAB27B, RAC2, RADX, RAP1GAP, RASD2, RASGRF1, RASSF6, RASSF9, RCAN1, RELN, RGS16, RGS17, RGS2, RGS5, RGS8, RHOBTB3, RHOJ, RHOU, RILPL1, RIMS2, RIOX2, RIPOR2, RMI2, RNF150, RNF180, RNF24, ROR2, RPS6KA5, RPS6KA6, RSPO3, RUNX2, RXRG, RYR1, RYR2, S100A11, S100A2, S100A4, S100B, SAMD4A, SAMD5, SBSPON, SCARA5, SCD, SCEL, SCG5, SCGB2A1, SCN1B, SCN3A, SCN3B, SCUBE3, SDC2, SDC4, SDK1, SEL1L3, SELENBP1, SELENOP, SEMA3F, SEMA6D, SERINC2, SERPINA1, SERTM1, SETBP1, SFN, SFRP1, SFTPB, SGCD, SH3BGR, SH3GL2, SH3RF1, SHANK2, SHC3, SHISA6, SHROOM4, SIGLEC15, SIPA1L2, SLC16A2, SLC1A1, SLC22A31, SLC24A3, SLC25A15, SLC25A33, SLC26A4, SLC26A7, SLC27A6, SLC2A13, SLC34A2, SLC39A14, SLC43A3, SLC4A4, SLC6A13, SLC6A14, SLC6A6, SLITRK5, SLPI, SMAD9, SMOC2, SNCA, SNX22, SNX25, SOD3, SORBS2, SORD, SOX4, SPATA17, SPATA18, SPINT1, SPOCK1, SPOCK2, SPP1, SPRY1, SPX, SRPX, ST3GAL5, ST6GALNAC5, ST8SIA4, STARD13, STAT1, STEAP2, STEAP4, STING1, STK32A, STMN2, STON2, STXBP5L, SULT1C2, SUSD2, SYNC, SYNDIG1, SYNE1, SYNM, SYT1, SYT12, SYT13, SYTL1, SYTL5, TACSTD2, TAFA2, TAFA5, TBC1D2, TBC1D4, TC2N, TCEAL2, TCEAL7, TCF7L1, TCFL5, TCIM, TDO2, TDRD9, TEAD4, TENM1, TENM3, TESC, TFCP2L1, TFF3, TFPI, TGFA, TGFB1, TGFBI, TGFBR1, TGFBR3, TGM2, THBS1, THRSP, TIAM1, TIMP1, TIPARP, TLE1, TLE4, TLR2, TMC6, TMC8, TMED4, TMEM100, TMEM108, TMEM139, TMEM154, TMEM163, TMEM170B, TMEM171, TMEM178A, TMEM200A, TMEM220, TMEM255A, TMEM267, TMPRSS3, TMPRSS4, TMT1B, TNC, TNFAIP6, TNFRSF10A, TNFRSF10B, TNFRSF10C, TNFRSF11B, TNFRSF12A, TNFRSF21, TNFSF15, TNIK, TNS3, TOP2A, TOP6BL, TP63, TPD52L1, TPO, TPPP, TREM1, TRIM14, TRIM22, TRIM36, TRIM58, TRMT9B, TSC22D1, TSHZ3, TSPAN5, TSPAN7, TSPAN8, TTC39B, TTYH2, TUB, TUSC3, TXNL1, TYMS, TYROBP, UBE2QL1, UGT8, UHRF1, ULBP2, UNC5B, UNC5CL, UPP1, USP18, VASN, VCAN, VLDLR, VSTM4, WARS1, WASF3, WDR72, WFS1, WSCD2, WWOX, XKRX, XPR1, YME1L1, ZCCHC12, ZDHHC11, ZFP36L1, ZFPM2, ZMAT3, ZMAT4
Column: 12864_2015_1372_MOESM1_ESM.xls-DEGs_PTC-sym

Genes (25): ADH1B, ARHGAP36, CA12, CCL21, CHI3L1, CHRDL1, DCN, DIO1, DPT, GABRB2, HMGA2, MMP1, PKHD1L1, POSTN, PRR15, SLC26A7, SPP1, TENM1, TFF3, TFPI2, TG, TPO, TSHR, VCAN, ZCCHC12
Column: 12864_2015_Article_1372.nxml--Unnamed_1
Caption: our original analysis in 27 out of 30 comparisons. Results are shown in Table **4**  Validation of top differentially expressed genes in PTC, FTC and ATC with two independent datasetsZCCHC12PRR15CA12TENM1ARHGAP36ADH1BDCNCCL21CHRDL1DPTGABRB2HMGA2CHI3L1PKHD1L1TFF3TPODIO1ADH1B1POSTNMMP1SPP1TFPI2VCANTSHRTGSLC26A7

Paper: PMC4377021
